Paper: PMC11813014
Gene lists read by software from the paper's tables and supplementary files (Rummagene). Names were converted to human gene symbols, whatever the organism studied; row order is not kept.

Column: medi-104-e41459.nxml-Table_2-Name; medi-104-e41459-s001.xlsx-S2-Unnamed_1
Genes (10): RELA MMP9 HIF1A EGFR STAT3 JUN STAT1 BCL2 ESR1 PTGS2

Column: medi-104-e41459-s002.xlsx-S1a-Target
Genes (274): PRKCG RDH8 CHRNA6 CNR2 MMP27 SULT1C2 CCRL2 CHRNA2 ALOX15B CHRNB4 DRD3 ENPP1 PLA2G1B METAP2 DRD1 CHRFAM7A KCNA6 RHOQ ABCG2 GPT DUSP26 KDM4A INSR TLR9 CHRNA7 TAS2R46 F2 GLO1 SQLE DUSP29 TERT MMP12 DRD5 HSD11B2 SLC6A3 PRKCH TAS2R13 GABRA1 ERBB4 ALOX5 PRSS1 ABCB1 PTPN1 CCR2 KDM4C MBNL3 ATP2A3 SLC5A3 SHBG CHRNA5 MMP20 IGF1R PPARA NQO1 MAOB ERBB2 AKR1B15 HIF1A KCNA2 GRIA2 FABP12 MBNL2 CYP2A6 RAC3 ELANE OPRL1 PTPN2 ADORA3 JUND SLC5A1 TTL DYRK1A HTR2A OPRM1 ATP2A1 TAS2R20 MGLL KCNA3 TAS2R14 SLC5A2 VLDLR PTGER2 NR1I2 CBR3 PRKCA NR3C2 POLB HSD17B1 EPAS1 CDK2 TAS2R50 CCR5 ADORA1 BCL2L1 GABRA2 STAT4 ERBB3 RAC1 DUSP3 PGR MMP9 MMP2 ADRA1D SRD5A2 SULT1C4 MMP3 CDK4 CA6 AR PTPRD SERPINE2 CDK1 AHR PTP4A2 ENPP3 STAT2 GABRA6 RAC2 CREM CA12 BACE1 CYP2C19 CA2 CRYZ LDLR CA13 CYP1A2 PRKCQ RELA HTR7 PRKCE TAS2R19 CYP51A1 HTR1A CSNK2A3 CYP19A1 BCL2 MMP13 CHRM1 CHRNA3 TRPV4 PTAFR CA4 HSD17B2 ATF1 PTP4A1 KCNA4 CHRM3 PMP2 CA3 KDM4B CHRM4 ACHE SLC5A4 CHRNB2 KCNA5 PPARG SLC5A11 PPARD CNR1 CREB1 CA9 DRD4 XDH TAS2R43 SREBF1 AKR1A1 ALOX15 CSNK2A2 CBR1 PRKCB ACP1 CA1 SLC6A4 HTR1B HTR2B CHRM2 OPRK1 MAPT AKR1B10 ABCC3 CA7 CCR1 PREP HTR2C LRP8 RHOG TRPV2 SULT1B1 DRD2 PTPRF AZU1 SLC5A9 NR1H2 AKR1B1 HSD11B1L MBNL1 CA14 KCNA7 JUNB NOX4 MMP1 GFER SREBF2 BCL2L2 STAT3 CDC42 CYP2C9 JUN PTGS2 KCNA1 CYP2J2 CHRNB3 CHRNA4 NR1H3 ENPP2 CHRM5 PTGES CYP2D6 SIGMAR1 CHRNB1 ADRA2C CD38 ATP2A2 BCHE TAS2R31 TDP1 MAOA GPT2 NR3C1 ESR2 CYP1B1 BACE2 KDM4E REL KCNA10 FAAH ADRA1B CYP2E1 FABP9 TRPV1 AOX1 HSD11B1 PTGS1 TBXA2R BAD SLC6A2 MPO CYP2C8 STAT1 OPRD1 CCR3 PTP4A3 CYP1A1 ADRA2A RHOJ EGFR MIF CSNK2A1 ADRA1A ABCC1 SERPINE1 ALOXE3 POLA1 HMGCR ESR1 ADORA2A SLC5A10 NQO2 MMP10 PTPRS ADRA2B PRKCD ABCC2

Column: medi-104-e41459-s002.xlsx-S1b-MOL000073
Genes (101): AHR CA2 PREP HTR1A FAAH JUN ALOX5 CHRFAM7A CNR2 STAT1 ERBB2 ESR1 SERPINE1 REL NOX4 CREB1 PTPN1 OPRL1 BCL2 ESR2 HIF1A PRKCD CNR1 BCL2L1 MMP9 CYP19A1 NR1H3 PPARA ENPP3 JUNB CDK4 MMP12 TLR9 PPARG PTGS2 SERPINE2 CDK1 TRPV4 ZC3H12D MMP2 XDH EGFR PTPRD CYP2C9 CHRNA7 CYP1A2 OPRD1 ADORA3 CA1 MMP3 SHBG RELA NR3C1 STAT4 MIF PGR MMP10 MMP1 PTGER2 MPO CCRL2 AR CCR5 ABCC2 CCR3 IGF1R HTR2A STAT3 KCNA2 PTGES GPT CHRNB1 OPRK1 PRKCA AZU1 MAOA ENPP2 ELANE F2 EPAS1 CYP2C19 ABCB1 CCR2 TRPV1 RAC1 BCHE PTGS1 OPRM1 ALOX15 CCR1 GPT2 NR1H2 CANX PTPN2 SREBF2 MMP13 ENPP1 CYP2D6 LDLR TERT HMGCR

Column: medi-104-e41459-s002.xlsx-S2-node1
Genes (73): ABCB1 ALOX15 OPRM1 NOX4 MIF PTPN2 PTGS2 RELA MMP1 CYP2C19 ENPP1 ERBB2 CYP19A1 CHRFAM7A PTGS1 STAT3 TRPV1 AR AZU1 NR3C1 MMP12 PTGES REL CCR3 OPRL1 HTR2A CDK1 NR1H2 MMP9 MMP10 BCHE CREB1 JUNB PGR PRKCA CYP2D6 ESR2 PPARG EPAS1 STAT1 ESR1 CHRNA7 IGF1R HIF1A OPRD1 MMP2 FAAH AHR PTGER2 CNR2 CDK4 PRKCD BCL2L1 JUN ALOX5 CCR5 F2 EGFR CCR2 PTPN1 CNR1 NR1H3 BCL2 CYP1A2 MMP3 ELANE HMGCR GPT CCR1 HTR1A CYP2C9 CA1 PPARA

Column: medi-104-e41459-s002.xlsx-S2-node2
Genes (70): CHRNB1 IGF1R PTGS1 CA2 SHBG NR1H3 ESR2 ALOX5 MAOA MMP9 PPARA JUN CYP2C19 HIF1A STAT4 EGFR CYP19A1 ELANE CREB1 CCR2 CYP1A2 MMP10 CNR2 BCL2L1 CDK1 STAT3 PPARG PTGS2 REL CHRNA7 XDH CDK4 CYP2D6 EPAS1 PGR SERPINE2 TRPV4 OPRM1 F2 SREBF2 GPT TERT CCR3 MMP12 JUNB NR3C1 CCRL2 MMP2 HMGCR STAT1 MMP3 MPO PTPN1 ENPP3 CCR5 OPRL1 PRKCA HTR2A RELA PTPN2 TRPV1 ERBB2 MMP1 GPT2 ESR1 FAAH PRKCD PTGES SERPINE1 CYP2C9
